Paper: PMC9895842
Source: Rummagene, which extracts columns of genes from supplementary tables. Genes are given as human symbols even where the study used another organism, and not in the table's order.

Column: DataSheet_2.csv--Target
Caption: Click here for additional data file
Genes (10): CD4, CCR7, CD38, EPCAM, ENPEP, CD19, IL3RA, THBD, CD14, NCAM1

Column: DataSheet_6.csv--gene
Caption: Click here for additional data file
Genes (2089): SLC44A1, TNFRSF19, ESPN, NFKB2, DAPL1, CPNE3, PTGES, CORO1B, TC2N, SCAMP2, KSR1, CD63, MAN2B1, FXYD6, TNFSF10, FLOT2, KLF2, TRAF3, PPP1R12B, SLPI, GAST, RPL23, PARP1, ITGA2, ATP6AP1, BASP1, TPM1, YBX3, NAAA, STAP2, PDIA4, GPR183, S100A14, MS4A6A, PLAC8, SH3BP2, FYN, GIMAP6, RPS6, APH1A, TGFB3, TNFRSF18, TRAF2, IRF9, OLFM4, CLPTM1, DEFB4A, TNFRSF12A, CLIC2, ARID5A, SPTBN1, GPX3, RUBCNL, EGFLAM, POMC, IFITM3, ATOX1, KRT6B, PCED1B, MAD2L2, APOL3, MST1R, PIN1, CSDE1, MXD3, AURKAIP1, LPAR6, CYRIA, RECQL5, GALNT2, BLK, MMP7, LRRN3, CD28, SCNN1A, EIF4B, CDC42EP4, RPS25, CD82, CD46, RPN2, PARM1, GRHL1, MBP, HLA-DOA, LAPTM4B, PDE4DIP, THEMIS2, CD27, TUBB2B, OCIAD2, FCHSD2, CDH1, HDGF, CBFA2T3, HLA-DQB2, EFHD2, TMEM54, WDFY4, TRIM29, TRIM22, MFAP4, CALM1, CDKN2D, CCL17, ANKRD33B, ACTB, SARDH, MUC16, RARG, TACSTD2, PEDS1, IL11RA, TSPAN17, MT1X, MAF, NCOA2, GLG1, GRAMD2B, ROBO1, UBAC2, SFN, DDX39A, APOE, MYBL2, H2AZ2, IKBKE, ABHD17C, ADAR, OSMR, INPP1, RAB29, NDUFB2, SMAD3, HBG2, TMEM238, RBM47, DYNLT1, ATG7, STK17A, FOXP4, TGFBI, ATP6AP2, CD99, LILRB4, GUK1, UBE2S, MGP, MYH14, RNH1, COX7B, EZR, PTPRJ, TMEM147, RNF144B, VWF, DTX3L, WIPI1, MICAL1, RPS27A, KLF4, COL4A1, ADISSP, ITGB1, HES4, RPS5, IGFBP3, CSN2, COL6A1, SCAND1, TIMP3, COL5A1, RGS19, LRP1, IGFLR1, ARHGAP30, HLA-E, PLAAT3, NRP1, PLA2G2F, MRPL57, RPL13, TNFRSF13C, FRMD4A, PRDX5, IL32, LAD1, FBN1, CHMP3, ABR, ALDH2, TYW3, COPE, ARPC1B, TNK2, RASSF6, MYH9, PLS3, FNDC3B, CD9, ANXA5, HVCN1, NICOL1, NUDT1, RPL41, FLT3LG, PI3, VSIR, S100A11, CLDN3, COX6A1, TMEM45A, CYB561A3, PLEKHA2, NDUFA2, RABGAP1L, FKBP1A, EHBP1L1, SIPA1, QTRT1, UNC13B, PPA1, SWAP70, SCML1, UBB, MAN1C1, PFN1, RGS12, DYNLL2, SELL, GNG12, ITGB7, MEIS2, MRPL23, LYPD1, FAS, ACTN1, RPS11, FAM114A1, UBE2Z, STING1, NHERF1, MCL1, MYCL, MAP3K14, NDRG2, SLC25A23, QSOX1, ERO1B, BSG, POGLUT1, ZBED11, SARAF, VPS28, CD40, TOP2A, TMPRSS4, NDUFA13, KREMEN2, TOMM7, CUEDC2, TNFRSF14, BICDL1, DCN, BMPR2, LITAF, DUSP4, RPL36AL, HM13, ANKRD29, PDGFRA, UGCG, PALLD, CKB, CCL14, EPSTI1, GATM, KLK11, IDS, NHSL3, NINJ1, DHRS7, SFMBT2, POU2AF1, DCK, ICA1, CD1A, SDC1, RNASE1, FOXC1, IL10RA, ELL2, ADA, CD1B, CTSL, IFIT2, NOP53, IRF5, PPP1R14B, RNF166, GALNT10, CYBA, HMMR, SORD, FEZF2, FCER1G, SKI, ADCY7, PSMB6, PSAP, NLRP1, NDRG1, FCGRT, EPHB6, PHACTR1, AZU1, INAVA, DBNL, PTPN2, HLA-B, KRT31, EEF1B2, ZBTB38, NFKB1, ARID5B, TTK, IL15, LGALS9, IRF4, PPM1M, UBD, C1orf162, SESN3, LBR, DNMT3A, RPS2, RNASEH2C, RPS6KA1, SBSN, GPX4, AFDN, BAG3, FHIT, TM4SF1, TMEM51, ZC3H7B, TMEM79, NT5C3A, OSTF1, PTMA, SLC7A7, CHST15, GIPC1, CCDC167, FCGR2A, CFB, CIB1, SAA2, CSTA, RNASEK, WBP2, COMMD4, PLTP, GADD45B, RHOF, ST3GAL1, ERBB2, GSTK1, TMPO, CNN3, PAK1, MNDA, GCHFR, APLP2, SLAMF1, TSC22D1, TGFB1, RTP4, WNT5A, SPATA13, CNP, JCHAIN, CYTH1, NPDC1, S100A13, XCR1, KRT18, ZMIZ2, KLF3, CCN2, CD8B, BNIP3L, SIT1, ZFP36L2, TPT1, CTSD, LYPD2, PSME2, EPHA2, SCAMP3, PARP12, WARS1, NABP1, UQCR10, STAMBPL1, ENPP2, NUSAP1, TP73, SOAT1, ZNF524, CDT1, EMP2, UBE2F, RXRA, KRT6A, MAPKAPK2, POLR2E, SIGIRR, PSORS1C2, ST6GAL1, CRIP1, SERPING1, MAL2, IL16, ADAMDEC1, E2F2, FGFR3, MRPL11, RANBP1, TAP2, SUCLG2, MYO5B, DEFA4, NUCKS1, GNS, ADI1, SH3BGRL3, PARP9, CCR9, CD6, HMOX1, RRBP1, ABI3, MS4A1, SMIM14, RPS19, CAMK2N1, NIBAN2, PDE4D, RTL8C, AP1B1, MYO1F, SNX11, ERO1A, MDM4, FOSL2, CYTIP, SATB1, CALML3, VASP, IFNGR2, A2ML1, SELENOW, PTPN13, HLA-DPB1, CRTAP, PGLYRP4, ATP6V0D1, COL6A2, CCT7, ANXA1, FIS1, RAB25, GIMAP1, TKT, EIF4G1, GGT5, RHOG, RAG2, TGM2, GANAB, COL18A1, S100A2, PSMB11, CRABP2, SGPP2, C16orf54, CXCL12, H2AZ1, ARHGDIA, STARD7, AHR, PPP1R18, STAT5A, CD58, AEBP1, EPS8L2, PCK2, HSPB8, GPX2, DOK2, TSTD1, UBA7, CD55, CFL1, YWHAE, DHRS1, MGST3, SPIB, KRT8, MARCKSL1, IRF6, ALPK2, CCDC28B, RPS26, SELENON, CD34, MGLL, EEF1G, HADH, VMP1, AMDHD2, ARL6IP5, RNF19A, FOXO1, ARHGEF7, ACKR1, A2M, FBXO32, CD74, DDHD1, MYL6, AHNAK, IL1RN, ATP2A3, NEBL, PSME1, JAML, SAMD9L, ADIRF, JADE2, CCDC69, MAP2K1, RASGRP3, TPD52, MGAT3, FABP6, PRF1, AOAH, IL1R1, SC5D, LCP2, SLC31A1, LRP10, OGFRL1, MTA3, MYDGF, CRLF3, SQLE, EML4, FN1, NPTN, MUC1, SLCO3A1, EYA1, ZC3H12D, SNRPB, CAPZB, HEXB, CADM1, WNK2, STOM, BICDL2, KLHDC7B, SLC9A7, CHI3L2, ALDH3A2, HSPA1B, CCNB2, SPI1, SUMF1, CENPF, LSM4, RANGAP1, FBP1, MAFB, PLXNC1, NRARP, NBEAL2, SERPINB4, PCLAF, FMNL3, PGGHG, BCAP31, CERS4, FCMR, AKR1A1, LIFR, ENAH, DYNLRB1, RASD1, CD40LG, FKBP8, CSRP1, ZNF703, MVP, OXNAD1, PLAAT4, CDC42SE1, TNNT3, NFIL3, ANKH, MAP2K2, HSPB1, CRYZ, GLB1, STAT2, CD79B, ITGAX, KDSR, ARHGAP17, TIMM13, LSP1, SERPINB9, SCARB2, CD44, HBA1, PITHD1, GSN, DSG3, PEMT, ACTG1, ARF6, MPEG1, NOTCH2, MAL, TUBA1A, CLEC7A, ADGRE5, GNAI2, ST14, SIRPG, LCP1, ALDH3B2, COL4A2, APOBEC3C, NFE2L2, MMP9, HIF1A, FURIN, DNPH1, JUND, SOWAHC, DHRS3, SERF2, ATP6V0B, MAB21L4, CYLD, AIRE, P2RY10, TET2, C1orf54, DAPK1, PREX1, JUNB, IL3RA, LGALS1, SH3PXD2A, LSR, TFRC, GNG4, LGALS3, BCL9L, TMEM150C, NUCB2, COMMD7, GABARAP, CFLAR, NECAP2, NFKBIZ, JAK1, BTG1, OSBPL5, TRIB1, PYCARD, EGR3, NSMCE1, RPL9, DYNC2I2, SH3GL1, ARPC5, RBP1, SERPINA1, C3, SLC16A3, ANKRD13A, DEFA3, TRIM69, NFATC1, TNNC2, SRSF3, MREG, CALHM6, CDKN1A, CHI3L1, MAP1LC3A, LY6G6C, IRF8, MOV10, NET1, TAGLN, SELENOP, CD8A, MYO6, SSR4, GPI, MZT2B, JUN, CD48, CARD11, UNC119, CD86, LYZ, CTTN, MX1, TFPI2, SSBP2, VAMP8, MGAT4B, SUSD6, NR2F6, PRAG1, CKAP4, SERPINB13, DDX60, S100A16, TNFRSF4, HSPA5, APOL6, FABP5, CASP1, LCN2, MARCKS, MZB1, CARD16, PLD3, MCM7, LGMN, LY9, TM7SF2, PDZK1IP1, TMEM184A, RNF213, LTBP1, EGFL7, IL13RA1, CTNND1, FBXL12, DIP2A, LTBP4, COL15A1, SERPINB7, SERTAD1, CPAMD8, PRTN3, SLAMF7, CHST2, ABHD2, LAYN, EIF2AK2, CDC42BPB, AQP3, UBL5, RAB11FIP1, N4BP1, ERBB3, PHLDA3, LAMP3, CIRBP, TMSB4X, STAT3, SIVA1, HOOK2, SH2B3, SMARCA2, VIM, EBI3, PHPT1, TSPAN13, COX8A, SMAP2, CNDP2, ASAH1, CASP14, CD79A, ARPC2, HOPX, CDC42, BACC1, TESC, SCO2, CBLB, FGL2, PTTG1, ECE1, SLC16A9, PPCS, RPL38, SLC39A6, RPS17, GBP1, IQSEC1, H1-10, PHGDH, TTN, KLRB1, JAK3, FAM124A, PKP1, RHPN1, SPARC, SEMA4A, MACROH2A2, MPZL1, CD69, FBLN2, MT-ATP6, CCNA2, MX2, SH3BP1, EHD4, CCL18, PDIA6, CCDC80, TDRP, COTL1, LAGE3, LBH, ITGB8, CRIP2, BATF3, LPIN1, CPVL, TNFRSF25, PLSCR3, RGS1, SLC40A1, CD1C, LAMA5, HSH2D, RGS2, NOTCH3, EGR1, CHCHD2, GNG11, TNFAIP3, LY6E, BCAM, CES1, ADAM23, SREBF2, RASGEF1B, TYROBP, SUN2, H4C3, KIAA1671, ENPP4, FABP4, RPL35, GPR155, RAPGEF1, BCL2L11, PEF1, TNIP1, LRATD1, CAPNS1, SH3BGRL2, SBNO2, NFE2L1, TNXB, PRDM2, TPI1, MAGEH1, RPL36, HLA-DRB5, CHMP5, SERPINB1, TCF12, TSPAN1, LRIG1, SLC50A1, TCL1A, AGAP3, SPARCL1, CAPG, RPL27A, IKZF4, RPL8, CD7, TFE3, IFI6, TLR10, BTN2A2, KRT19, CXCL6, CCND3, RNF19B, ATF5, TUBA1B, ELF3, SGPL1, TNRC18, APOL2, PYGB, KRT23, DHX58, TYMS, DNAJB2, KRT17, LYPD3, DUSP5, CALM2, AP2M1, TCF25, AURKB, CLIC1, NCCRP1, CPE, TMOD3, SH3TC1, NFATC3, PSEN1, SERPINE2, CCDC50, RPS18, ZNFX1, S1PR1, LETM1, RELA, AFTPH, HBG1, MPHOSPH9, HBA2, NIBAN1, MYD88, CD151, DBI, FCRL3, CDC42SE2, MT2A, FAM107B, IL7R, HERC6, BIN1, CHD3, TIMP2, IGFBP2, MSN, CYP4B1, ATP1A1, FXYD2, SP110, PON2, ARPC4, TRADD, CTNNA1, TMEM176A, SNX9, SMPDL3A, SLC22A23, ELANE, DDR1, TNFRSF1B, PTPRF, ANPEP, U2AF1L4, CDC50A, TMBIM1, IL2RB, SGK1, CCR7, HTRA1, SHFL, TRAF1, VEGFB, INPP5F, JUP, MOB3A, FXYD5, TRAF4, CD19, IFITM2, NDUFS7, S100A6, MALT1, FTH1, RIOX2, ANXA3, RNASE2, FUCA1, DEF8, FLOT1, GSAP, H3-3A, NME2, RAB30, PHLDA1, PRSS8, DSC3, ARPC5L, SAC3D1, PLEKHA1, C19orf53, TOMM20, FCGBP, ELK3, CLDN4, STK11, RASSF4, DGKZ, DSP, LDLRAD4, TOX2, GGCT, RRM2, MTRFR, KRT15, IL27RA, S100A8, GABRA5, CPEB4, MLLT6, RASAL3, COXFA4, DST, LGALS3BP, TUBB, LUM, PSMB8, CDKN2A, TTC39B, OPTN, STAT1, HSPG2, NECTIN4, TRIM16, PARP10, PLCG2, CLDN7, MCM5, SERPINB8, SEMA3E, TMEM64, AQP1, NCF1, GPR132, AUTS2, ARHGAP22, ELOB, RNASE6, EEF1A1, MZT2A, HMGB2, RAB7B, MYO5A, PTGR1, TMEM204, PIM2, EHD1, SP140, GRN, SS18, TBCD, KRT16, ANK3, IVL, RAB2A, GPR171, UBE2L6, H6PD, PKM, CALR, BAIAP2, PPT1, SLC31A2, BIRC3, KRT2, PDLIM5, CEBPB, DENND2B, NR4A1, BTN3A1, LEF1, CUL9, MARCHF1, SYNGR2, TIAM1, CAMK2D, VAC14, RASSF2, SLAMF8, PFDN5, TMEM40, CTSB, IRF1, STK4, NCOA7, TNNI2, CLU, BLCAP, TXNDC5, SEL1L, CHD1, NUCB1, EPS8L1, CREG1, ACTR3, TFDP2, CSRP2, CCNB1, SCD5, FBXW5, KLF5, LY6D, C1S, SEC61A1, STK10, TCEAL7, CHPT1, HLA-F, ASPM, COL1A1, LMO4, KRT79, SYTL2, HLA-DRA, HIGD1A, MIIP, STARD10, BTN3A3, EPHA4, SIRPA, ACSF3, GJB2, DENND5A, RUNX3, PML, S100B, CPEB2, CTSW, LGALS7B, FBLN1, FCER2, AKNA, PRRC2B, CD163, DEF6, HDAC5, BEX3, CXCL16, TRIM28, CCL2, NEK6, VAT1, PTPN6, MT3, KLHL36, F3, GIMAP7, RCSD1, OTULINL, C1QC, IL4I1, TES, ACHE, ELOVL4, MPZL2, LTBP3, KEL, TCF7, FAM171A1, BLNK, TSPAN14, CYP26A1, BLOC1S1, CXCL10, UPK3BL1, CCR6, TPM3, PRRC2A, PAM, NDUFB7, IFI30, MIF, ZNF750, NPB, PTP4A2, CCDC3, MYH3, RAB1A, RPL4, UQCRC1, ZYX, C19orf33, HCLS1, MSL3, CYTH4, ALCAM, GPR137B, SAMHD1, APOBEC3G, TIGIT, MT-ND5, RAG1, PFKL, PKIG, EEIG1, KRT14, CSF2RA, CARHSP1, RAB11A, COL22A1, KDELR1, ESYT1, INSM1, EMB, ENG, PTGDS, PTMS, COL16A1, DERL1, DUSP23, NCK2, BTN3A2, AOPEP, NR4A3, DAPP1, NR2F2, GJA1, CYP2U1, RAB8B, CKS1B, NTHL1, RAB9A, TPM2, COX5B, SLC75A1, PIK3IP1, GAS6, FDCSP, ADGRG2, ARHGAP45, SLC44A2, FBRS, IVNS1ABP, GLCCI1, DEFB1, HCK, DEPP1, MAZ, RNASEH2B, TXLNA, IRF7, GADD45GIP1, EDF1, NUB1, ZNF117, SH2D1A, IL4R, UBE2T, ROMO1, PTK2, ALYREF, HAPLN3, NDUFB11, SPINK5, NDUFS5, ALS2CL, RPL12, ACSL1, SELENOM, MCCC2, SNX3, FBXO6, C1QB, PTP4A3, CD4, GYPC, SHISA5, CCL22, ABHD17A, HNRNPD, PRKCH, TPCN1, WDR83OS, PCBD1, CHIT1, SPINT1, APOD, CBX6, ADAMTS10, DUSP2, PARP14, PAX1, ICAM3, DLGAP4, LY86, ATP6V1B2, CYB561, MYL12A, RCN1, KRTDAP, ABCC4, TGFBR2, PRKAR1A, SNRPD2, PITPNM2, LGALS2, M6PR, RORC, LAT2, ARRDC2, SMCO4, CYB5R1, NEIL1, DSC2, PAFAH2, PPP1R9B, LAMB3, NECTIN2, KRT80, COA1, PLBD1, GPC1, IFIT3, SERPINF1, TST, IGFBP5, SEMA4C, HLA-A, STK17B, CAVIN1, HNRNPL, KRT7, CD1E, CSF2RB, SQOR, CDK6, LSM7, ANAPC11, KRT4, SYNPO2, ZNF280D, KRT10, PRDX1, ATP2C1, ZFP36L1, NFKBIE, STAP1, MARCO, RABAC1, FCRL5, VCL, IFI27, FOXP1, AGRN, DNASE1L3, CNFN, CAPN2, EIF5A, PLCH2, SNCG, RAB27A, PDIA3, CLIP1, CYBB, CD22, CST6, FOXP3, MT-ND1, RPL13A, CNTNAP2, EPAS1, LTA, ATM, PCNA, LILRA4, MDK, FXYD3, DCXR, ITGA3, MKNK2, DCTD, LFNG, TNFSF12, KRT5, ABHD6, FLNA, CYP27A1, SCGB2A1, ATP1B1, SELPLG, BCL3, MT-CO3, CASP4, TFG, TNC, RAMP1, FAM219B, PYDC1, ST6GALNAC6, ATP5F1D, RIPOR2, NFIB, PPDPF, SH3YL1, LAMP1, NFKBID, CLTB, IDH2, UBA52, CLIC3, C1QA, B4GALT1, ABCA13, TMEM176B, CTSC, SHTN1, SERPINB3, ZHX2, NADK, PIK3CD, ANKRD65, CCL19, PDE4B, SAA1, ADAM19, ZNF385A, SLURP2, CLEC2D, CNN2, MYO1E, RALY, TCF4, SIRAL2, TNFSF13B, EIF4E2, MMP19, SLC5A6, IFITM1, GSTP1, PLXNB1, IFI44L, ACTA2, S100A9, S100A7, SCARA3, VAV2, ASF1B, PKDCC, PABPC4, RALGDS, MICALL2, ANGPT2, SPINT2, ARMH1, CTSA, HLA-DRB1, HYOU1, UBE2C, CXCR4, CD68, CISD1, SLCO2B1, RAB31, NAV1, CSK, CARD18, LDAF1, C1R, ZNRF1, PRMT2, OS9, GADD45G, KRT9, MMP14, PRDX2, VASH1, PEBP1, HLA-DMB, RCAN3, RPL3, CD1D, CITED4, RAPGEFL1, NCF4, PTPA, TRIP10, GIMAP4, ARHGEF12, ERP29, VWA1, GBP5, HMG20B, ANTXR2, TRAPPC5, RAB10, NCKAP1, CD24, CD93, WDFY1, ICOS, APOBEC3A, RPL26, HLA-DPA1, MXRA7, ERGIC3, SFT2D2, ENO1, MIMS2, ZBED2, TSC22D3, NDFIP1, C12orf57, ULK3, PSMB3, ID3, ITGA5, ADAM28, RPL27, FLG, PPIA, COX7A2, CST7, RHOC, PAX9, RASSF5, IER5, SQSTM1, SRGN, GOLGA8A, SPIDR, CMPK2, MUC15, MYO9B, NOSIP, PPP2R1A, PRKCD, NFATC2, BCL2L1, HLA-DQA2, GBP4, GABRP, RNF11, TMED9, RPS14, PAWR, SPP1, TMEM219, BIRC5, C6orf15, ECHDC2, ANXA4, SP100, KIF11, MPO, PRMT1, DUSP22, TAGLN2, SLC25A39, LCMT1, GNB2, CD81, MACROH2A1, LTF, HERC5, PTGES2, LAPTM4A, TRIM38, PTGIR, HSP90AB1, GAPDH, DAG1, BACH2, ITGAM, PSMB9, MGAT5, ITGAV, KRT13, STUB1, REEP5, ACTN4, TNFSF13, CD59, ARL6IP4, IGSF9, RABGAP1, IL6ST, CENPV, CDK14, TP63, TOB1, TMEM205, BHLHE40, CD36, TPX2, CMTM6, GNA15, HSPA9, RETN, HSPA1A, ASCL1, PSTPIP1, EPHX3, CIITA, SERPINH1, ZBTB7B, KLK10, ESRP1, DUSP10, HLA-C, CCND2, TOLLIP, LYN, COXFA4L3, ARRDC3, NAV2, NOTCH1, ANKRD12, DLX5, B2M, ASPG, PRNP, EDEM1, BCL7C, ITM2B, CHP1, SULF2, TIMP1, NLRC5, HES6, TUBB4B, SCPEP1, PRR13, IFIT1, APOL4, DTYMK, EPCAM, TMEM254, LRRK1, TUBB6, CDK1, TTC9, JPT1, STX4, HMGA1, BRI3, H2AX, MEF2C, PLEK, TANK, NAMPT, BCL2, WFDC2, LIMD2, NAGK, SRPRB, B4GALT5, PLXNA1, MYL5, NBL1, IFIT5, SORL1, PLK1, CIMAP1B, PTPN3, CST3, MYB, TBC1D4, SPRR1B, TYMP, PLXNB2, PHF11, HSP90B1, EMP3, MPP1, CKS2, PPL, NFKBIA, CD53, LAMA3, CTSH, SLC29A1, RNF145, PMEPA1, EIF3G, RAB5B, GALNT7, ISG15, TMSB10, CEBPD, MYL11, MGST2, SERPINB2, GIMAP5, ABCA3, PEA15, HPS5, METTL26, UXS1, CXCL1, ANO9, TAPBP, TBATA, RORA, PLEKHO1, CTLA4, SEMA4B, CCDC88B, CD38, KLRK1, HLA-DQB1, KIAA1217, CDKN2C, ELOVL1, PSMA6, PIK3AP1, IFIH1, UPP1, ZFAND6, CCND1, LCK, GADD45A, ANXA2, CYFIP1, BCL2A1, F11R, HERPUD1, ANXA7, ATP5MF, PRCP, COX6B1, CALML5, ANKRD6, ANKRD22, PFKFB3, STAT6, COX7A1, BLVRA, TPM4, LDLRAP1, COL6A3, FLT3, BTG2, IGFBP4, TBC1D10A, FSCN1, RHBDD2, AK1, SLA, HES1, TRANK1, CYBRD1, RPL10A, PLSCR1, CSF1R, TNFRSF9, COMTD1, SRPX, SCD, CD3D, EMC10, BANF1, TSPO, HAVCR2, RPS6KA4, CH25H, BATF, SEL1L3, SLC2A3, CXCL9, KPNA2, RRAS, CAP1, VGLL4, APOL1, AGTRAP, ARHGAP1, DHCR24, AMOTL1, TMED3, ADAM8, C7, USP18, GPR157, ITGB2, SH3BP5, RASGRP2, SERPINB6, CORO1A, TNFRSF11A, OAS2, MAML2, NDUFS6, PCSK6, KCTD12, RAB14, EPN1, S100A12, BMP2K, IFI35, NAT14, GSE1, PROM2, BPI, TMEM131, SPINK7, ATP6V0E1, COL1A2, MSMO1, WDR45B, RHOV, EGFR, CLIP2, MYLIP, SMAD7, STMN1, ARF3, MTSS1, LIMS2, KIF22, PTCRA, CHID1, FSTL1, CCL25, GPNMB, PERP, SCEL, TCIRG1, SMOC2, NREP, SMIM22, THEM4, AKR1B10, COL3A1, CSTB, GNPTG, MCC, PDE3B, TUBA4A, FAM162A, LTBR, HLA-DOB, P4HB, NDUFS8, PCBP4, SMPD3, TPP1, IL6R, CCL5, TRAFD1, RNF130, LDHA, PPP1R13L, CD14, TSPAN33, CTSZ, CLDN1, XAF1, IFNGR1, SAMSN1, NME3, HLA-DMA, HDAC7, SDC4, DMAC1, DUSP1, S100A10, TAP1, MAST3, MBD3, HBB, SOD2, CDC20, CD52, PRSS23, MGAT1, ORAI1, ACTC1, LLGL2, PPP1R16B, TOR3A, IFI44, SEMA3F, PPM1K, ID2, GPRIN3, TFEB, POLR2F, CDKN1C, PLEKHF1, CD37, XRCC6, LPIN2, TM9SF2, XCL1, HMGN2, NAA38, DENND2D, GZMM, CTSS, UQCRQ, IL21R, ZFP36, PRSS16, BST2, EEF2, TSPYL1, CRYAB, NDUFA11, PDLIM1, ZC3H12A, CXCL14, MMP2, RTCB, VPS13C, CDKN2B, MYL9, MFSD1, GM2A, IER3, POU2F2, PKP3, GLTP, NME4, COMT, CFD, NECTIN1, TSPAN3, FMNL2, PABPC1, DBNDD2, ARHGEF10L, CTNNB1, DGAT2, KRT1, CLIP3, RAB13, BANK1, CCDC85B, CCL27, CCL21, TMBIM6, UNC93B1, ANXA6, MYBPC1, SLC39A11, KDM2B, TRIM2, ITM2A, SAT1, DLG5, DMKN, GZMB, MYL6B, PECAM1, PDXK, RHBDF2, ERMP1, RAP1A, C17orf58, MCAM, HDLBP, NXN, TSPAN4, RNASET2, PIM3, POLD4, NUCLEOLIN, MXRA5, EIF4A2, BMF, CYB5R3, R3HDM4, OAS3, CAMP, ZNF217, LAMC1, SKIL, UHRF1, KDM7A, TRPM4, INPP5D, RPS9, CAST, ARPP21, LAMB2, FOXG1, PDCD4, SYNPO, CCDC6, HEY1, HELZ2, MAP3K1, JAG1, METRNL, GRINA, RPL21, ATP6V0C, CD5, CENPM, SCML4, STX7, NDUFAF3, CHCHD10, IRF2BP2, NHERF2, GBP2, HMGB1, NPC2, ACP5, CHD7, LAPTM5, STAB1, DNTT, APOC1, S100A4, PRRX1, LAIR1, CALD1, MDH2, ALAS1, NUPR1, ABLIM1, SMS, CAPN1, SF3B5, RAB11FIP4, PLVAP, TRABD2A, CHRNA3, MAPK13, PKP2, IL2RG, FBLN5, IER2, RSAD2, NNAT, ICAM1, RIPOR1, EML3, CTSV, THY1, TSEN54, APBB1IP, LMNA, CD83, S100P, MYOF, GNG8, ETHE1, SNX8, RELB, IGFBP7, LAP3, RPA3, HPCAL1, STEAP3, HLA-DQA1, ID1, IDO1, ENTPD1, PLD4, MKI67, FTL, POLR2L, TNFAIP2, MT-ND3, KLF10, PDLIM4, GRAP2, SMURF2, OAS1, SESN1, RPTN, APP, TMEM184B, DOCK10, SLC15A3
